Paper: PMC4636777
Gene lists read by software from the paper's tables and supplementary files (Rummagene). Names were converted to human gene symbols, whatever the organism studied; row order is not kept.

Column: 12864_2015_Article_2172.nxml--Functional_category
Caption: indicated possible effects of miRNAs action on genes crucial in pregnancy related events (Table **1**)  Selected pregnancy associated target genes for differentially expressed miRNAs in the porcine endometriumProstaglandin signaling and metabolismPTGER2PTGFRPTGISPTGIRInflammatory mediatorsIL6RLIFLIFRGrowth factors, receptors and related proteinsIGF1RIGFBP1IGFBP3IGFBP5VEGFAKDRFlt1FGF7FGF2SPRED1OtherWnt5aWnt7aCTNNB1CDH1HoxA10ESR1PGR
Genes (20): CDH1 CTNNB1 ESR1 FGF2 FGF7 IGF1R IGFBP1 IGFBP3 IGFBP5 IL6R KDR LIF LIFR PGR PTGER2 PTGFR PTGIR PTGIS SPRED1 VEGFA

Column: 12864_2015_2172_MOESM15_ESM.docx-0-Gene_name
Genes (5): ACVR2B KCNMA1 LIF LPAR2 SIRT1
